Paper: PMC6825213
Source: Rummagene, which extracts columns of genes from supplementary tables. Genes are given as human symbols even where the study used another organism, and not in the table's order.

Column: 41467_2019_12983_MOESM4_ESM.xlsx-DoxvsNT-Gene_ID
Caption: of these variants were on genes thought to have a causative role in AML pathogenesis**1**  Supplementary Data 1
Genes (384): LRRC14, ZNF596, GALNT3, GFRAL, WWTR1, IPCEF1, MYADM, SBDS, RGS1, FLNB, SPOCK2, ABCC3, KRT79, TNFSF9, BAIAP2L2, SCN2A, KIF13A, EGR2, ARL17A, YRDC, NGFR, SIGLEC6, SAXO6, TSPYL2, CD74, ZNF547, GMDS, UNC13A, C3orf62, SYT11, TXNDC5, CXCL2, DSEL, ISL2, INSR, PLEKHA5, RUVBL1, SLC30A1, C20orf204, FOSB, SLC9A9, MT1F, KCNK1, SERTAD3, SLC25A35, PROX1, MVB12B, SMARCD3, STX1A, RND1, SPOCK3, GADD45B, RTP4, GPR183, TYSND1, GPR35, GJA5, TPSAB1, SPTBN2, ECM1, FHAD1, SERPINE1, C2orf66, RGS2, STAMBPL1, FAM107B, PRXL2B, ATR, JUN, SERPINE2, MED26, GCDH, BBC3, TAF13, RHOB, GCSH, ARMC5, PPM1D, SNX10, EMX2, PIEZO2, RCAN1, SCN3A, CREB5, ZNF691, PDE10A, PC, NR3C2, PYHIN1, UTP20, PLAAT4, CDC45, ZBTB12, PPP1R3E, TSEN2, VAMP7, ADGRV1, ARHGAP24, NR4A2, TPSD1, DUSP5, SKIL, ZNF28, SMIM14, SNAI1, PPM1L, LTB4R, DAPP1, NR4A1, TMPRSS4, ULBP2, PPP3CC, TIGAR, SLC10A3, ARHGAP23, CLU, SLC27A3, RDH10, PPP1R15A, EPHB4, MATN1, ABCG2, ENGASE, HSD17B8, ZNF548, MT2A, SESTD1, FGF14, TMEM243, JMJD6, SGK1, ARHGAP42, ARL4A, PRX, NCAM2, FOSL1, TMEM14B, MRM1, CDKN1A, TMEM150B, PCDH9, MAFF, NR5A2, ELFN2, TAF7, TNFRSF10B, LRIG3, ZNF736, MUC15, ARAP2, TMBIM1, FAXDC2, TEDC2, ZNF667, TTYH2, ADM, PLA2G6, C21orf58, TMEM178B, HERPUD1, CPA3, AQP2, PKIA, BEX1, COLQ, NME3, ZNF140, HDAC9, HSPA1B, TSPAN15, SGMS2, RHPN1, OSMR, RELL2, RIMKLA, FOS, GFOD2, TPSB2, F2RL3, KRT72, PITX1, SACK1A, RASGEF1B, AFAP1, ZNG1E, LOC728392, NTN1, TERT, REC8, COQ10B, MYL9, SGCZ, CALCRL, CNTN5, SLCO2B1, PRDM1, PLK2, MPP1, CORO6, RUNDC3A, ZNF256, ALOX5AP, PLEKHA6, SNTB1, SERTAD1, EVI2A, PLK3, KLF6, GBP1, RGCC, ZNF275, MOB3A, ICOS, NFIA, NKAIN2, MRPS26, ZNF222, TNFRSF10D, PSMG4, TMEM170B, MAOA, RSKR, TBXT, NUP210, KCNQ2, HGH1, MAP1LC3B, PTPRN, WDR4, IRF1, ZFP28, CASS4, RNF19B, ADM2, BMF, CCR1, JUNB, MAB21L1, CAMK4, ZNF185, CD24, GBP2, MPZL3, LDLRAD3, CXCL8, VASN, CLIC2, CTSO, ZFP36, DNAH8, PRR9, FSTL1, SNPH, RPS4Y2, CD68, MDM2, NALF1, PLEKHA4, WNT3, ONECUT2, CCNO, FAM110B, HBE1, TARBP1, CLK1, TLR1, ANKEF1, CD80, DUSP1, ATF3, AEN, ZNF469, IRAK1BP1, EREG, FAM114A1, RXRA, AQP1, TBX18, FAM53C, IDS, ZIK1, IRX5, ZC3H12A, HMOX1, MT1X, CABLES1, WNK4, GLP1R, PLCH1, AMIGO2, EGR3, CD4, DOCK3, IGLL1, ZNF385D, PSD3, ANK2, TEKTIP1, PCNX2, ITPRIP, CHML, PCYT2, VWDE, COL17A1, CXCR4, DUSP8, FLT4, EGR4, CCDC9B, PRKCE, IRF7, IRS2, DNAAF5, ADAMTS10, TNFAIP3, HBD, ZBTB2, MARCHF1, ANK3, SNIP1, MS4A2, PARS2, APOC1, KRT73, TLR3, SPTY2D1, ST8SIA6, HBZ, TBX4, BTG2, CCDC102B, DBNDD1, DERL3, C1orf74, ZNF296, NLRP3, IL40, STX1B, DLK1, SATB1, CHAC2, DIPK1B, AMIGO3, GAPDHS, ZNF394, TRIM6, KHK, ELMO3, FANCF, GFY, ALDH7A1, ASIC3, ANKFN1, TINCR, SRF, MT1E, POP1, ABCB8, ITGA11, UROD, LRRC45, ZNF468, CASZ1, CCDC17, LRP1, RTN4IP1, RTL5, GABRB2, CPNE7, ZNF460, CNTNAP2, PLXNA3, CFD, GSTP1, HMCN1, EEF1E1, HNRNPU, FCGR3A, PHLDA1, GLYCTK, SCN1A, PTGS2, MIPEP, CRACR2B

Column: 41467_2019_12983_MOESM4_ESM.xlsx-DoxCytvsNT-Gene_ID
Caption: of these variants were on genes thought to have a causative role in AML pathogenesis**1**  Supplementary Data 1
Genes (105): CD48, IPCEF1, PCNX2, CFD, TMEM74B, SERPINF1, TNFSF9, CAMK4, CLSPN, SPTBN2, AK8, ARHGAP23, CATSPER1, LTF, ERCC4, C2orf66, BMF, ALDH3B1, WWTR1, SLCO2B1, JUN, POP1, NEK4, FOSB, PLEKHA4, ADGRB2, ADGRV1, WLS, NFIA, LTC4S, KRT72, TMEM243, LRP1, LDLRAD3, GBP2, PPP1R10, RNASET2, TMEM120A, FAM114A1, GAA, ADAT1, FSTL1, NUP210, CXCL8, FBXO32, BRIP1, KCNK1, TPSD1, RDH10, LOC728392, PTPRN, MT1F, TBXT, GABRB2, PSD3, STK32C, CLU, CHAC2, GJA5, ZNF256, SCN2A, ATP8B3, HBE1, ABCG2, UNC13A, H2BC21, POLR1A, SNTG1, ECM1, MLIP, ANK2, EVI2A, CPA3, PLAAT4, BEND3, AQP2, CST7, RXRA, PDE10A, PRKCH, TSEN2, TMPRSS4, NR5A2, OSMR, ANK3, MYL9, LCMT2, ANKFN1, IGLL1, PRG2, MAB21L1, RUNDC3A, CCR4, TNFRSF4, TPSAB1, NR3C2, DHRS2, CHML, ATR, TINCR, KRT79, TPSB2, RELB, SLC4A7, ADAMTS10

Column: 41467_2019_12983_MOESM4_ESM.xlsx-DoxCytDACvsNT-Gene_ID
Caption: of these variants were on genes thought to have a causative role in AML pathogenesis**1**  Supplementary Data 1
Genes (2053): LDB1, ZNF79, LMBR1L, PRR19, STK17A, STRC, GCKR, CCDC28A, RWDD2A, ING4, EFEMP2, LACTB, DSEL, DCTPP1, FHIT, KDM4B, LAMP1, LXN, DDX31, TSPAN17, SLC9A9, ZBTB7B, ALYREF, P4HA1, SLC25A36, ITK, DNAH1, BTN3A2, BORA, TUSC1, AIRIM, ZNF189, HHIP, PLSCR4, WDR54, BET1, NATD1, CMTM4, MECOM, MYO3B, ACTB, FZD6, NOL3, UFD1, SLC25A33, SLC9A5, PLAU, RELL1, TIMM23, PSME3, ZNF852, PDCD11, UNKL, DHX58, ANKZF1, ZNF614, FAM89B, MAGEF1, RBM45, ACSS2, ADGRG3, PTPRH, PCYOX1L, CALM1, ARHGAP12, ZSCAN16, PRDM11, PRNP, MICALL2, YEATS2, ARPC2, FJX1, VDR, ETF1, ACOT11, CPOX, HGH1, UTP15, TOM1L2, SYK, TPSD1, RRP1B, HSPH1, DYNLT5, RGL1, SRRT, ZNF260, IER3, SURF6, EMC8, SEPTIN1, BNIPL, MCM6, HES7, POLR2F, ACAP1, OXR1, TEX14, CETP, CYP4F3, UTP20, PHF21A, IL40, ZNF200, SGK2, ROCK2, AGRN, ARHGAP42, GPR146, TNFSF10, CCN1, ST8SIA5, ATIC, SPHK1, PIK3C2B, RNASEL, HOXA3, PSMA3, TUBB1, C2orf81, LRTM2, PCBP4, SDF2L1, RPS19BP1, CHN1, SLC25A13, PRR9, ADGRA3, FZD2, ZNF385D, MYBBP1A, QRICH2, KCNE3, MNMIP1, TMEM33, CERCAM, SECISBP2L, CEP57, AKTIP, TVP23C, TMOD1, PPARA, LYPD3, COPRS, CHAC1, NDRG1, ZBTB34, ADCYAP1, ZNF112, FBXO42, NECTIN1, NOP14, ANKRD37, MAPRE3, TRAK2, TAMALIN, HBP1, DYNC1I1, WIPI1, RCC1, KNOP1, STS, SPAG4, NRDE2, UBE2H, HEXIM2, PSMD1, NES, PLCD1, YES1, CLHC1, TENT5C, DIP2A, PA2G4, IPO4, CATSPER1, KLF9, CRCP, SNRPD3, FOXL2NB, PDZD2, GDPD4, ECM1, PLB1, RYR3, TMEM163, ZNF862, FOXO4, TIMM22, XRCC2, RABEPK, CREB3L4, TBX18, HLA-E, TMC7, NCOA5, FLNA, PHF7, EPB42, SRSF3, CNTRL, ADM, PRKCE, ADAT3, CDK4, CTSO, ABCC6, BEND6, TMEM106B, TMEM178A, TRIM7, APOL2, GOLGA2, EXT1, ZBTB4, RFESD, MAP6D1, GOLGA6L10, EFHD2, TEKT3, VWA5A, PLEKHH3, MITF, DENND6B, TTBK2, EGR1, PGM3, PRRT3, ZNF594, MYZAP, USP35, PBX3, TSPAN32, ZNF784, UNG, ZNF45, GPR174, RASSF7, SEC24A, SAMD9L, CYP1A1, MOV10L1, TRAF1, C19orf38, LGR4, SLC34A1, CHRNE, CCDC86, GIPR, BRCC3, ADGRA2, SERPINE1, EIF3B, MORN4, UMPS, GNG11, PSRC1, LEPROT, KIAA0040, SELL, DENND3, POP7, SUSD3, NR2F2, TRPC1, GALNT3, SLAMF8, PPIF, TIMM13, VPS8, DEPTOR, CHL1, ABCA2, ZNF333, NIFK, EPSTI1, SP5, TEX261, LDAF1, HDAC9, EPHA1, SIK1, MS4A2, ARSB, POLR3B, ZC3H6, DBP, GDPD1, NAGPA, HRH1, BMP2K, ACAD11, PTPRN, SPICE1, NDUFAF4, ZBTB25, DUSP28, G6PD, CA11, C2orf15, LTBP4, USB1, CACNA1I, SLC25A19, CMTM8, FGD5, THBS3, NELL1, BYSL, METTL25B, RNF217, COPS9, TENM1, CAPN14, PDGFRB, CLIP2, F11R, SLC45A4, ELFN2, RAB3IL1, ANO3, NGFR, MIEF2, SNX21, MS4A3, ZER1, LASP1NB, EMG1, KDELR1, EGR3, DHX37, PRX, GNPNAT1, DDX49, VLDLR, GEMIN8, ISG20L2, ST6GALNAC5, NLRP3, SAMD13, MAP3K7CL, PDE10A, KIAA0319L, MCF2L2, RBCK1, PLD6, NHLRC4, ATAD3A, IDS, DNHD1, LRRC63, IFIT1, ALKBH8, PSD, ABCC3, GPSM2, NOL11, RASIP1, MDM2, FNDC8, P2RX5, DMXL1, KLHL24, RRS1, ADAMTS13, TSC22D3, AOAH, DOHH, FADS3, MFSD2A, ADCY6, NOP58, OSBPL7, CCDC191, TRIM63, LMBRD1, PRR22, CELSR1, HNRNPAB, DCANP1, ARHGAP4, GDPD5, TLCD3A, ADCY10, LSP1, CACNA2D2, BTN3A3, C3orf62, DAPK1, TSFM, GET3, IRF2, ZNF721, LHX1, SLC35F6, MTHFD1L, CER1, MOGS, NICN1, TRMT61A, TCP11L2, FAM13B, MRPS12, CDKN1C, MRAP2, MIB1, PXMP4, HIVEP3, SCAMP5, TDO2, NUMB, APOBEC3H, SOCS3, PPP1R3G, SNTB1, ERAP2, ICMT, GLIPR1, GUCA1B, FMNL1, SNAPC3, MTMR3, ZNF516, C1orf115, TBX4, ETV5, RNF208, DDX3X, ZNF467, WDR77, NIPA2, CABP7, ANK3, PES1, ITGAL, FLT4, SLC15A2, NUP35, PRTFDC1, RALGPS1, CLPTM1L, GNL3L, RRP7A, FAIM2, GBP5, POLR3K, MCM10, M1AP, SAT2, RAET1E, LRRC37B, CDC123, LETM1, GSTM5, TP53INP2, PALLD, SPATA9, SCAI, AQP2, FAM174C, PUS7, RHBDL3, EIF2S1, HSPA9, SLAMF9, SERINC4, POLR1G, ZSWIM4, TMEM109, UNC13A, KCNAB1, RAB20, TTYH2, SDCCAG8, GINS2, SERPINB1, PDIA2, IPCEF1, ACADSB, TMEM8B, NTN4, CEP44, AVPR2, NME2, HSPA8, DYM, IRAG2, RBL1, GLRB, SAMD12, LGMN, KIF13A, PSMA7, FAM194C, WSB1, H2AC20, COMMD9, SPATA20, TESMIN, ARID3A, FBXO16, LMTK3, POLR3H, CAPN11, PYGM, AHSA1, ARMC6, SURF2, NRN1L, SULT1A2, TBC1D30, GINS3, OTX1, TOB1, COA4, KBTBD3, KATNBL1, STARD10, RSPH1, RAB5B, PRRT1, ST8SIA6, NACC2, CENPN, ATP6V1G2, DDN, CRYL1, CLEC2D, MLIP, ERBB2, PAN2, GOLGA5, PTPRE, NUDT18, MAGEA1, GSTP1, WNK4, CHRNA10, SLC38A12, MYRIP, PIF1, HOMEZ, PPARGC1B, SLC20A2, ZNF786, FOXO3B, MYO7A, N4BP2L1, C1QBP, WSB2, TRMT1L, ALPK3, MIOS, ZNF280D, TRPT1, YIPF2, HBE1, PPM1K, NEURL1B, KLRC4, CCDC186, GATA3, CDK18, GLDC, AMT, SLC11A1, HSD17B8, CEMP1, PPM1J, SLC36A4, UBLCP1, LARP4, GBE1, RRAS, FCGRT, PIK3R6, LDHD, RENBP, AKAP8, HSPD1, ATOSB, TPSB2, CFAP36, DORIP1, IL23A, SOWAHC, DCAF4, ZNF395, OSMR, CYB561A3, C1QL3, DNM1, H1-0, ZNF780A, POLR2L, TXNDC17, METTL25, CMPK2, FABP5, LGR6, ZFP28, TOE1, PHOSPHO1, CCDC88B, HRAS, MESP1, ARL4A, CCNB3, NOLC1, CSF2RB, SOX15, ADRB1, SFTPA2, ZMPSTE24, TTC17, MBOAT1, CCNQ, BOP1, RHEBL1, EML2, TPPP, NFKBIZ, GNLY, C18orf32, ARG2, IMP4, CKM, BACE1, FAM234B, CIITA, COG6, RPS6KA1, CETN2, CD200R1L, PLEKHG5, PGBD5, FKRP, PSEN2, MLC1, PLA2G6, FEV, GEMIN5, PPAN, KIZ, IDI2, OBI1, LPCAT4, CCAR2, MMRN1, TLR4, ZNF584, DAPK2, FGFBP3, SAXO4, PRKCH, DCAF10, HIPK2, FAM178B, PTAR1, NOL6, LNPK, RANBP1, STX16, PLEKHG1, TPCN1, RASEF, SYVN1, PIPOX, GSDME, CDK19, C3orf80, EDRF1, RNF113A, RBM19, BCAP31, IL32, SLC22A31, PTH2, ABTB1, EPS8L3, THAP8, ZNF765, PCDH9, TFB2M, CTPS1, HCN4, SERPING1, SCGN, GLYR1, ADRM1, POFUT4, STK32B, SNX33, PSPC1, TACC1, CCDC183, ABCG2, HSPE1, SETMAR, CRYM, ANKRD61, CYP4F12, CCDC47, ATM, RAB35, GOLGA6L9, ZFHX4, AK8, VAT1, SFXN2, DLL4, HEATR1, TRMO, MDN1, NINL, REM2, E2F8, ADGRV1, HSD17B6, FGF11, MGLL, USP30, OSBPL11, IGSF9, HDAC11, NALF1, NR1D1, SLC7A5, CAPN5, EIF1AX, PLD1, CXCL8, DOCK3, TAF7, NKAIN2, C2orf66, KIAA1586, AUH, IL18R1, SLC20A1, PDF, COL11A1, ALOX5, SCAMP4, HBB, URB1, SNRNP48, ALKBH1, EIF5A, TXNDC2, LURAP1L, SPTBN2, RNASE4, GPHRA, NLRX1, PNPT1, HDAC5, AQP1, LIMA1, PIP5K1B, ZSWIM3, EME1, ST3GAL3, NBR1, DLGAP4, ENOX1, CDC6, MTMR9, LANCL2, CDPF1, UTP11, GRAMD1A, APLF, CEBPA, BTBD8, SPP1, OTUD1, ARRDC3, ARPC4, SWT1, XRN1, STN1, ALOX12, FGFRL1, HLA-DPB1, SLC48A1, ODAD3, GGTA1, STX1B, SNRNP40, LAMA5, SYNE4, DNAJB12, MIMS2, LTF, GTPBP4, ZYG11B, NAT1, CALCRL, RNF103-CHMP3, LDLRAD2, H1-2, SEMA4D, PGAM5, POR, TMEM231, CDKN1A, ZIK1, IHH, RRP9, PSMD11, ICOS, MCEE, TM4SF1, C8G, ARHGEF25, IQGAP3, MXD4, SYNGAP1, CCT3, EEF2KMT, LYST, DUSP5, PINX1, IGFBP5, ASIC3, ZNF565, CCDC15, GIMAP1, ERG, CARMIL1, ZNF205, BATF2, SLC24A5, HS6ST1, LRRC8E, ZNF124, SCN3A, SEMA4B, DHDH, HBZ, GON7, DGKI, PUF60, C11orf21, GRK5, CYP11A1, UTP14A, NFIL3, PROZ, CLUH, ZCCHC7, PMS2, SDHAF4, ALDOC, LOX, MORN2, CPNE7, SLC23A3, UPP1, MYO5B, JAK2, ZSCAN5A, SPRR2A, TMCC2, ZNF26, ZNRF3, RGS17, SAMHD1, LRRC37A3, P2RY11, FBN2, TXLNA, CREBRF, RAPGEF3, CD320, GALM, CCNE2, KLF8, PTCH1, GKAP1, ANGPTL4, MRPL1, UBN2, SPINT1, SYNRG, TEX15, PPM1F, APOC1, RAP1GAP, RRAGD, C3AR1, TMTC1, PRSS16, ENO3, KRT72, TNS4, PTPRCAP, CASS4, C1orf53, NEDD9, NOXO1, MEX3D, CPEB2, DDX18, LINGO1, RRP15, RIF1, PAQR8, KIFC3, FBN1, CLSPN, NRP1, RGS20, ACBD3, CYP8B1, CXorf65, SLC5A3, ALDH6A1, DRD4, CUL7, FAM193B, TRIQK, SSH3, TMC8, AP3M2, VIPAS39, SKIL, REEP6, SEC23A, MYO15A, MEI1, CCNO, MFSD1, FRS3, MICOS10, HOXA4, NMNAT3, IL1B, YPEL1, ARHGAP39, ATP13A4, ZNF775, EMP1, PIERCE2, EMCN, BCL9L, CHGB, PWWP2B, ACKR2, RCSD1, FEN1, JAM3, SH2D4A, DDIT4, U2AF2, ZNF100, COA7, DACT3, GAA, LBX2, DEGS2, RAD52, MRTO4, DES, ACBD7, HLA-F, CLN6, GDPD3, SLC12A4, VAMP5, SLC27A6, E2F2, CRAT, RUVBL1, ABCF1, SLFNL1, TBX19, PCMTD1, MYLK3, SLC22A5, EPC2, FBXL20, SEMA4C, RNFT2, SLC17A5, FAT1, MED26, SLC19A1, NOP56, PNCK, NPHP3, SLC16A1, SPRY4, FAM111B, BTG2, LCAT, SNRNP25, TRUB2, YPEL2, IL7R, ALPK1, ZNF140, SRRD, TTC8, RFNG, RINL, TIMP3, TXLNB, TRIM8, PRRT2, AGPAT4, AMH, ITPKB, KLK1, CLU, ZC3HAV1L, MAK16, FER1L5, RHBDF1, GBA1, PFKFB4, MCAT, SAT1, CXorf38, CFAP157, ZNF324, CRACR2B, DDX52, ZNF34, PAIP2B, TNNI3, STEAP3, IRF5, DNAJB2, CUEDC1, GPR162, GSDMB, OPTN, PRAC2, HEMGN, GMEB1, DDX21, BORCS6, BZW1, KLHL25, BORCS8, ING5, LMNTD2, VSIG2, FGF18, SETDB2, RIMS3, SYDE2, SPIN4, LIN37, PRSS22, CCDC142, POLD4, KLF10, SMURF1, PLPP3, TNFRSF4, P2RX6, SEZ6L2, CALHM6, DLC1, ZNF256, HSD17B14, BAHCC1, TBC1D23, DRC12, CEP70, CFAP210, PRKAR1B, NFATC4, RBM3, MYO18B, IFIH1, CES2, PHTF1, ANK2, FST, ELOVL4, PBXIP1, SGMS2, KLRC2, SLC16A9, AMDHD2, PGPEP1, IDH2, THEM4, SLC25A32, NRP2, ZKSCAN2, GCNT1, ANKRA2, ACBD4, ADCY3, ALDH3B1, ODAD1, TOMM5, ZNF180, ESCO2, PTPRR, CALCOCO1, PDE6G, HACD2, ACVR2A, ZMYM1, ZNF35, USP21, GTF3C6, EIF5A2, RPP40, GAL3ST4, FRMD4A, TMEM225B, TP53INP1, PLPPR2, B3GALT4, MYO15B, C1GALT1, RRP12, SMIM5, C1QTNF12, ANKRD23, RXFP1, TMEM107, CARD6, TMEM243, PPP1R10, CCSAP, TP53I13, CYCS, ACTMAP, RBL2, SNX10, FAM81A, WDR27, HIC1, RASGEF1B, EEF1AKMT3, ZNF160, GAD1, INSIG2, ADRA2A, AEN, CD79A, KDM5B, SVIP, ATF5, SH3KBP1, TMEM120A, ZNF649, ZNF468, ENPP3, SRM, PRKG1, CNBD2, CLSTN3, LRWD1, APBB3, EXOC3L4, MT1X, MCAM, DDO, PLLP, HOXB3, PRMT6, MILR1, CBY1, FAM221A, ZNF385C, GP6, AP1G2, MTCL1, SMTNL1, ZNF736, BHLHE41, ACSF2, MAEA, WDR4, UBIAD1, RRP1, MRPL20, SLC5A6, CASTOR1, MT2A, C16orf86, GMFB, RPUSD1, FAAP100, PLXNA1, TXNRD3, PHLDB3, ZSCAN30, TRAPPC6A, ADM2, HHIPL1, SLC38A7, SLC2A10, POLA1, DNAJC7, IARS1, ZNF133, TMEM143, PRPF19, ABHD4, MYO18A, ZNF418, RNF215, GOLPH3L, NAA10, WLS, MED12L, PPRC1, GFY, ZYX, SLC25A37, GPR173, MEX3A, MEX3B, MCOLN1, ANKRD36B, ARID5B, ZNF318, SPATA7, LOC728743, RNF24, CCDC136, CTSF, HMCN1, ZNF566, FBXO28, FKBP1B, SERPINE2, CARF, STK32A, GRWD1, PPM1N, ATP6V0D1, RECQL5, DGKG, FHAD1, L3MBTL1, G3BP1, CD74, ZNF268, FN3K, KSR1, SENP7, MST1, BEND3, PFKFB3, HFE, CCNG2, FERRY3, POLR1A, PRUNE1, SPRED2, ARHGDIA, ATG16L2, DDIAS, STIP1, BRD3OS, POLR3G, CDH4, KHNYN, PTPN5, LZTS3, SHOX2, OSR2, TCIRG1, CBLB, PIBF1, MYRF, RGCC, ZNF286A, SIAH3, RAB15, ZNF91, RUMY1, P3H3, SYTL1, TRAPPC2L, SKI, HOXA13, RPTOR, TRIM46, ZNF547, COL9A2, GINS4, ENO2, BRICD5, SPHK2, CTU2, TYRP1, ABO, ARNT, UHRF1, BAIAP2L2, ANO8, ERMP1, BLTP1, HSP90AA1, HSD17B10, CNIH2, PYCR3, KIAA1328, KRT73, ARHGEF17, CLPTM1, CEP57L1, PXMP2, PLAG1, POP5, MAP3K15, IL20RB, MFGE8, CAPS, DDX20, ADAMTS14, ZNF28, FOXB1, PHLDA1, ARHGAP26, SLC28A3, SLC12A6, NAA15, HMGCL, FLG, CDYL, SPRED1, WDR91, POLK, SDC2, MFSD2B, FAM8A1, HSPB6, TGS1, NIP7, LMTK1, NETO2, UNC5CL, GPA33, RRP36, ATXN1, OXCT1, ATG16L1, FRAS1, MAGEH1, C3orf52, NHLH1, MARCHF9, BATF3, ZNF396, SRD5A3, CRIPTO, CA5B, CRELD1, S100B, KRT79, PSAT1, DYNC2I2, SMARCD3, SIGLEC12, FZD7, GAR1, PKP3, C19orf25, POLI, KCNN4, RAB26, GPR75, NIPAL3, ANGPT2, SESN3, LPAR2, MMP28, LCMT2, TRAF3IP3, ACCS, TRMT1, RBM43, BBS2, CXCR4, FAM120AOS, TIFA, TOMM22, SEH1L, BLTP3B, TSACC, PRDX1, PDZK1IP1, SLC27A4, FOXRED2, SIGMAR1, SLC27A1, KLRC3, SF3B4, SLCO1C1, NHSL3, LRRC8B, SLC67A1, KIF19, NPC1L1, MMEL1, IAH1, FBXL8, PSMD2, AKAP12, RBP5, TMEM100, PWP2, ARNT2, TDRD3, HLA-A, TSSK3, GATAD2A, HCK, H2AZ1, MRPL15, LAGE3, PREX1, ACTR1B, EEF1AKMT1, SESTD1, METTL16, VGF, DOCK6, SFRP5, STX3, KDELR3, STARD7, TNFRSF10B, GATA2, MS4A6A, POMP, ZNF480, ERBB3, TDG, MTARC2, TRAF3IP2, DIPK1B, ZNF75A, TMEM42, STON1, PANX2, EFNA3, ZNF469, NTN1, TRPM2, MPV17L, COL3A1, SLC25A10, USP28, ZNF277, GPR158, WDCP, RPS10, TRIM59, ADGRG5, GAB2, GLS, ZNF202, FOSB, DNAAF5, TATDN2, ORAI3, PDGFD, NIPSNAP1, SEMA6A, NCALD, GABRB2, R3HDM2, TIMM8B, CARMIL2, P4HA2, ANG, EXOSC2, DPH3, SRSF2, TRMT6, MRPL12, CNTN5, VMAC, MAPK13, PGLYRP4, SMPDL3A, C1QTNF6, EBF4, KIF3B, MEPCE, YPEL5, ACAA2, ZNF667, DNAJC30, TMEM217, CAPRIN2, LRRC23, GJC1, SMOX, TPST1, ST8SIA1, SOSTDC1, TFEB, GABPB2, CISD3, TUBG2, LRRC75A, GPR132, P2RX7, PPP1R16B, ADAP1, GNMT, TUBA8, DHRS11, DLK1, ITGAX, FAM76A, TNFAIP2, CHAD, SERTAD1, AGMAT, OIT3, HILPDA, TFDP1, ZBTB20, SMPD3, LACC1, SLC39A14, QPRT, MYL9, ZNF142, PPP1R3E, ABCA7, IBA57, KLHDC8B, C20orf202, LAPTM4B, ZNF846, CFAP126, DNAAF19, GARRE1, GPRIN1, EGR4, INTS9, GPR85, MRPS7, YPEL3, BTN3A1, LRRC75B, GCNT2, ZBTB46, GRID1, ARHGAP19, VMA12, URB2, DNAJC22, RHCG, RAB37, PLCXD1, KCNN1, AVIL, SIX5, CXCR5, JRKL, MBP, CA14, SCARA3, CDH23, ERLN, PGBD2, GATAD1, PNO1, TNPO2, ITGA8, ZNF232, NCLN, RFC3, CALHM5, LIN28B, DDX56, SLC13A5, PDSS1, PNPLA7, ATP8B3, MDH1B, ZBTB22, SFPQ, ZNF235, CPT1B, BCL7B, SPOCK3, PLXNB2, DUSP8, RAB11FIP5, CBX7, DNAJA1, MAN1A1, LOXL2, CRK, FGFR3, RASSF4, FUT1, IL18RAP, KLC4, TIMM10, SYNCRIP, IGLL1, FAM110D, PUS10, EEIG2, MINK1, TREML1, ICAM5, GNG7, MXI1, C12orf76, GJA3, NFIA, ZNF583, ITGB4, SLC7A1, ANKFN1, SPRR2G, PIK3IP1, SHF, TET1, XIRP2, PDE2A, A4GALT, CDK5R1, APOBEC3D, PHYH, TCEA2, CNTNAP1, MACROD2, ESF1, NT5M, C3orf18, SRSF1, NEB, CREB5, BATF, HEY1, KLHL21, CD276, PUS1, UTP4, PGAM2, PTPRF, BBX, MATN2, LYRM9, RNF125, FAM110A, GLMN, MREG, EXOG, TBC1D10A, NCK2, TESK2, PBX4, TMEM222, PNMA2, VPS37D, SLIRP, DPYSL3, PIGW, RAB11FIP1, MANBA, GABRQ, TTPAL, ZNF790, FOXD1, C18orf54, LIN7B, TINAG, TBC1D22B, TENM4, ZNF804A, LITAF, ARID5A, WDR43, NEK2, ABCF2, UFL1, NOP2, PADI2, PSMC3, CFP, EMX2, RHPN1, IGSF3, C8orf58, PSD2, FAM117A, TMEM87A, STYK1, ZNF527, PDE4DIP, RDH16, U2AF1, BCCIP, HDAC1, N4BP3, ARHGAP33, LRRC25, IL11RA, BNIP3, DRAM1, HAT1, ADAMTSL4, NOL9, IRAK1, KLHL1, SEC24D, HABP2, BPIFB4, PKIA, CD24, C11orf68, TBX6, NDUFAF8, CHST12, CNNM2, PRSS57, RFTN1, ZNF420, HSPG2, LGALS9, SH2D3C, IRF2BP2, ENGASE, ANKRD9, PPP1R12B, MYO1G, ZNF644, C2orf42, LRP1, ZNF611, DDX60, C21orf91, GRAMD4, FTSJ3, TMEM63B, POLL, GRPEL1, HEMK1, TPM2, RORA, TRPM4, CCT6B, CCDC50, PPM1H, AGER, EPHB3, CR2, CHRNA7, DNAJC4, DNAJC11, BTBD2, POLE3, FAM114A1, IFFO2, EZH1, TIPIN, ACBD5, NR5A2, KATNB1, ZNF713, LUZP2, BUB1, DCAF4L1, SMIM1, ARHGEF19, MALT1, SLC25A29, PLCD4, IGIP, SMAD6, C12orf60, JUP, TPM3, SPPL2B, DCLK2, UCN, RIPOR3, POP1, DOC2A, AFAP1, TGM2, PSPH, C21orf58, GPAT3, SEMA3F, BAIAP2, CHRNB1, NUDC, POLR1C, FLT1, C10orf105, USP16, ATP6V1C2, SLC38A5, KCNMB4, TNFRSF12A, ZNF619, CHRFAM7A, PTGDR2, GABBR1, ZNF641, SERPINH1, HLA-DRB1, GABARAPL1, ARFGAP1, FBXO21, ZNF37A, TBC1D12, DBNL, SLC6A19, ALG8, KLHDC2, CSF3R, TMEM267, RHEX, FPR3, KRTCAP3, TGIF1, GPATCH3, ZNF600, ABLIM1, GDF3, RTL5, CD52, RALGPS2, PUM3, PRRC1, NOP16, SLC16A5, MARCHF4, DHX33, CDC25A, CHST7, EFNA4, PNRC1, C3, IRAK1BP1, CPAMD8, TNXB, UBR2, TMEM14C, SPEG, NUCLEOLIN, CCR4, NAB2, ACTA2, ZC3H10, TMEM134, ZC3H4, LRMDA, DNLZ, FSTL1, NSUN2, OSBPL2, ICA1, PIP4P2, PNPLA3, IL17B, LAMB2, CSF1, PARP16, MYCBPAP, PLEKHA2, SCN2A, MYH7B, TBC1D2, LTV1, AMIGO2, PCSK4, SLC35D2, PPP1R3B, GLUL, CD6, HSF4, CFAP97D1, PCDHB2, TIMM17A, RETSAT, MMD, UACA, ACAD9, SGCZ, OTULINL, DYRK1B, NCR3LG1, FASTKD3, DPEP2, ANKRD36C, ASAP3, CD83, NLGN1, ARAP1, CTIF, GLIPR2, CACYBP, FSIP1, MCEMP1, VWDE, CAMK4, TMEM201, TIGAR, GOLGA8B, STX11, ADISSP, FAM131C, LRG1, ALG14, FOSL2, TNFAIP8, PJA2, MYLK2, NOTCH3, MYLIP, SCART1, IFRD2, MXD3, ELOA, MGST1, GLIS2, MAP2K5, TIFAB, CFAP144, MVK, GPC2, DDX60L, CD72, FLI1, RIMKLA, ADAM11, GOLGA1, NPAT, ZNF443, ABHD8, FAM107B, SLC2A6, TPSAB1, CACNA2D1, ACER2, BCKDHA, BTBD6, CBFA2T2, SLC12A2, PFAS, RAPGEF4, CHAC2, HOXD1, EPS8L1, MEGF9, APAF1, NRN1, SLC7A11, CTBS, CHRD, MYH3, DNAH8, IFIT2, MPZL3, GMIP, DUS3L, EBNA1BP2, CALD1, PCOLCE, TLR1, GP9, IL21R, PPP2R5B, TMEM185B, FBXL5, AKT3, KLHL18, PRMT5, GLIS3, CLIP3, PIGZ, NEO1, ZP3, EIF4G1, EXD3, ABCA4, NBPF4, PTGES3L, CHRNA5, SPSB3, SLC25A42, METTL1, WWTR1, DNAJB5, FSD2, HNRNPM, TXNIP, ADIRF, NAALADL1, RILPL1, TASOR2, POFUT2, TOMM40, MCU, PTGS1, APLNR, PRKAB2, POLR3C, HES6, PCP2, TMEM150C, BLVRB, SPOCK2, TMEM126B, CCDC159, HLA-DRA, NAPB, SMIM24, MTLN, TNRC6B, NFE2L2, CD1D, FUS, NKRF, GPATCH4, AVEN, IFT22, ITPA, NME1, RUMY3, THBS1, HAVCR2, ALG1, BAZ1A, DYNLL1, RAI14, NABP1, SLC8A1, ADAMTS7, SPEF2, ZFYVE28, ADI1, DHX9, RDM1, PRSS53, PKD2L2, SPACA9

Column: 41467_2019_12983_MOESM6_ESM.xlsx-Fig4d-Gene_expression_-_fold_variation_to_Doxo_Cyta_DAC_RNA_seq_data
Genes (10): CDK4, POLA1, MYC, E2F2, CDC45, MET, CCNE2, CCNE1, POLE, E2F1

Column: 41467_2019_12983_MOESM6_ESM.xlsx-Fig4d-Unnamed_4
Genes (6): CDKN1B, EGR1, JUNB, TXNIP, CDKN1C, CDKN2D

Column: 41467_2019_12983_MOESM6_ESM.xlsx-Fig4h-Gene_expression_-_fold_variation_to_Doxo_Cyta_DAC_RNA_seq_data
Genes (6): ABCB6, ABCA3, ABCC1, ABCA2, ABCB1, ABCC3
